Paper: PMC10296375
Gene lists read by software from the paper's tables and supplementary files (Rummagene). Names were converted to human gene symbols, whatever the organism studied; row order is not kept.

Column: biomedicines-11-01683.pdf-2-Unnamed_1
Genes (6): DSP, H2BC18, HINT1, HSPA9, KRT18, VIM
